Gene lists read by software from the paper's tables and supplementary files (Rummagene). Names were converted to human gene symbols, whatever the organism studied; row order is not kept.

Genes (8): BCR CTTN FN1 HDAC6 NEDD9 PTK2 SRC TCL1A
Column: 41375_2022_1586_MOESM1_ESM.docx-1-AURKA
Caption: heterozygous Nedd9 (TCL1tg/wtNedd9wt/− n = 16) showed a median survival of 350.5 days (Fig. **1A**)  Supplemental Information

Paper: PMC9252910
